Paper: PMC10649908
Gene lists read by software from the paper's tables and supplementary files (Rummagene). Names were converted to human gene symbols, whatever the organism studied; row order is not kept.

Column: polymers-15-04336.nxml--Unnamed_0
Caption: prepared BMT-ISGs were within the acceptable range (6.42 ± 0.02 to 7.19 ± 0.03) (**Table 3**)  Physicochemical properties of different BMT-ISG formulationsat 25 °CF1F2F3F4F5F6
Genes (10): ATP5PF F10 F11 F12 F2 F3 F5 F7 F8 F9
